Source: Rummagene, which extracts columns of genes from supplementary tables. Genes are given as human symbols even where the study used another organism, and not in the table's order.

Genes (576): ABCA5, ABCB8, ABCC6, ABHD16A, ACAD8, ACAN, ACCS, ACLY, ACSL3, ACTN1, ADAM15, ADARB1, ADD1, ADD3, ADGRG1, ADGRL2, ADSL, AFF4, AGAP4, AKAP13, AKAP8L, AKT2, ALDOA, ALG8, ALPK3, ANK2, ANK3, ANKLE2, ANKRD11, ANKRD6, ANLN, ANO1, ANO2, ANO4, APBA1, API5, APIP, AREL1, ARFGAP2, ARFIP1, ARHGAP17, ARHGEF11, ARHGEF28, ARHGEF40, ARHGEF7, ARHGEF9, ARL13B, ARMC2, ASCC2, ASPG, ATE1, ATG4B, ATP11A, ATP11C, ATP9B, AZIN2, BAIAP2, BCAR1, BCAS3, BCS1L, BIN1, BLTP1, BMPR1A, BORA, BPTF, BRCA1, BRIP1, C12orf56, C14orf93, C4orf50, C9orf78, CA12, CAB39L, CACNA1D, CACNA1E, CALD1, CALU, CAMTA1, CANX, CAPN7, CASP3, CAST, CCDC150, CCDC183, CCDC33, CCDC63, CCDC81, CCDC91, CCM2, CCNB1IP1, CCP110, CD44, CD99L2, CDH26, CDK10, CDKL3, CELF1, CENATAC, CENPK, CEP164, CFAP57, CHD2, CIMAP2, CIRBP, CLCN5, CLUL1, CNOT2, COL22A1, COL23A1, COL25A1, COPE, CPAMD8, CPNE7, CREM, CRISPLD2, CRTC1, CSNK1D, CSNK1E, CTNS, CTTN, CWF19L1, CYP20A1, CYP3A5, DBN1, DCDC1, DCTN1, DCUN1D2, DDI2, DDR1, DDX42, DERA, DGKA, DHX37, DHX58, DLGAP1, DLGAP4, DMTF1, DNAI1, DNAJC1, DNM2, DNMT3B, DONSON, DPP8, DPY19L2, DSE, DST, DTX2, DUSP16, ECSIT, EDRF1, EEF1D, EFL1, EIF2A, EIF4A2, ELAVL4, ELMOD3, ELP2, EML4, EMSY, ENDOV, EPB41, ERC2, EXOC7, EXOSC8, EXT2, EXTL1, FAM114A1, FAM135A, FAM13B, FANCA, FBN2, FBN3, FBRSL1, FBXO24, FCHO1, FGFR1, FGFR2, FGFR3, FHAD1, FKTN, FLNB, FNBP1, FNBP4, FSIP2, FZD3, GABRA3, GABRB3, GALNT11, GATAD2A, GNPDA1, GORASP1, GRHL1, GTF2E2, GTF3C3, GTPBP10, GTSE1, HACL1, HDAC11, HDAC7, HERC1, HMGXB3, HNRNPD, HSD17B4, ICA1L, IGSF3, IL15, IL20RA, IMMP1L, INF2, INPP5B, INPP5F, INSR, INTS6L, INTS9, INVS, IQSEC2, ITPR1, IVNS1ABP, JKAMP, JUP, KANK4, KIAA0586, KIAA1217, KIAA2012, KIF12, KLK5, KLK7, KLRC4-KLRK1, KMT2D, KTN1, LARP1B, LARP7, LEF1, LIMCH1, LMO7, LPIN1, LPP, LRRC4C, LRRCC1, LRRFIP2, LYPD6B, MACROD2, MALT1, MANBA, MAP2K2, MAP2K3, MAPK6, MAPKAP1, MARK3, MAST4, MATR3, MBNL2, MBTPS1, MELK, MFF, MFN2, MGAT4C, MIOS, MITD1, MLH1, MLLT10, MND1, MOV10, MPHOSPH9, MPP2, MTCL1, MTMR2, MTSS1, MTX2, MTX3, MYEF2, MYH10, MYLK3, MYO15A, MYO6, MYO9A, MYOF, NAALAD2, NAALADL2, NAP1L4, NAV2, NAV3, NCAM1, NCOR1, NCOR2, NDEL1, NDRG2, NDST4, NDUFAF5, NEDD4L, NEIL1, NEK11, NELFA, NFASC, NONO, NPEPPS, NPIPB5, NRDC, NSG1, NSRP1, NT5C2, NUCB2, NUDT13, NUF2, NUMB, NUP214, NUP58, OAT, OBSCN, ODF2L, OGFOD2, OGT, OPA1, OSBPL9, PABPC1L, PACRG, PAK6, PALB2, PARD3, PARN, PBX3, PC, PCGF3, PDE7A, PDHA1, PDIA4, PDSS2, PGAP2, PHAF1, PHLPP2, PHYHD1, PHYKPL, PI4KB, PICALM, PIGG, PILRB, PIR, PITPNA, PKNOX2, PKP4, PLD3, PLEC, PMM2, PNISR, PODNL1, POLB, POLR1B, POLR2G, PPA2, PPARA, PPFIBP1, PPIP5K2, PPP2R2A, PPP4R3B, PRKAR1A, PRODH, PROS1, PRSS12, PSME3, PSME3IP1, PSTK, PTPN2, PTPRF, PUF60, PXDNL, PXN, PXYLP1, R3HDM1, R3HDM2, RAB11FIP3, RABGAP1, RAF1, RANBP3, RAP1GAP, RAPGEF3, RARG, RBFOX1, RBFOX2, RBM5, RGS6, RHOT1, RIC3, RIMBP2, RIN2, RMDN2, RNF167, ROBO1, RPH3AL, RPRD1A, RPS24, RSPH3, RTN3, RYR3, SACS, SAP30BP, SAR1A, SCAP, SCARB1, SCML1, SEC24D, SECISBP2L, SEMA4G, SENP7, SERHL2, SERINC5, SERPING1, SETD5, SF3B1, SFXN2, SFXN4, SGCA, SGCE, SGO1, SH2B1, SH3BP5, SH3D19, SH3YL1, SIRAL2, SIRT3, SLAIN2, SLC12A5, SLC1A3, SLC22A5, SLC30A6, SLC35D4, SLC36A4, SLC38A12, SLC38A4, SLC3A2, SLC4A8, SLC9D1, SLIT1, SLK, SMG1, SMPD4, SMTN, SNAP23, SNRPN, SON, SOS1, SOX5, SP140, SP2, SPAG1, SPAG17, SPATS2L, SPDL1, SPG21, SPG7, SPTAN1, SRPX, ST3GAL1, ST3GAL3, ST6GALNAC6, ST8SIA5, STEAP3, STK26, STK33, STK38L, STPG1, STRN4, STX3, STYK1, SUCLA2, SUGP2, SULF1, SUN1, SUPT20H, SVIL, SYNRG, SYT12, SYTL1, SYTL4, TAMM41, TASP1, TBC1D1, TBC1D2, TBC1D22A, TBL1XR1, TCEA1, TCF7L2, TCTN1, TCTN3, TFAP2B, THNSL2, TJP1, TLE4, TMCC1, TMCO4, TMEM116, TMEM126B, TMEM131, TMEM161A, TMEM175, TMEM232, TMEM63B, TMPO, TMX3, TNC, TNNT3, TOM1, TPCN2, TPD52, TPD52L2, TPK1, TPM2, TRAF3, TRAK2, TRIM16, TRIT1, TRMT1, TRMT2B, TRMU, TRPC1, TRPM7, TRPT1, TRPV4, TSC2, TSNAXIP1, TSPAN2, TTC3, TTLL7, TULP1, TULP3, TVP23C, TVP23C-CDRT4, TXNL1, TYRO3, UBE2F, UNC80, UPF3A, UPF3B, UQCRC2, UROS, USF2, USO1, VEZT, VIT, VPS13A, VPS13B, VPS54, VTI1A, WASHC2C, WDFY3, WDR27, XPO6, YARS1, YWHAZ, YY1AP1, ZBBX, ZC3H14, ZCWPW2, ZDHHC5, ZFAND4, ZFP30, ZFPM2, ZFR2, ZGRF1, ZKSCAN7, ZMAT4, ZMYM1, ZMYM2, ZMYND8, ZNF133, ZNF185, ZNF195, ZNF215, ZNF320, ZNF333, ZNF44, ZNF528, ZNF638, ZNF652, ZNF821, ZNF875, ZNG1E
Column: pone.0233582.s001.xlsx-Internal_control_exons-Internal_controls_for_genes_with_decreased_SE_in_patients
Caption: and/or analysed during the current study can be found in the S1 File and **S1 Data**  (XLSX)  Click here for additional data file

Genes (795): AAMDC, AASDH, ABCA5, ABCB6, ABCB8, ABI1, ACAD10, ACAN, ACER3, ACHE, ACIN1, ACSF3, ACTG2, ACTN1, ACTR1A, ADAM15, ADAM23, ADAMTS17, ADAMTS20, ADAMTSL4, ADD3, ADGRB2, ADGRD1, ADGRG1, AGRN, AHR, AIM2, AKAP9, AKR7L, ALG8, ALKBH3, ALOX12B, ALOX15, ALPL, AMPD2, ANKDD1A, ANKRD29, ANKRD36, ANKRD37, ANO10, ANO5, AP1B1, AP1G1, AP1G2, AP4M1, APBB3, ARAP2, ARFGAP2, ARHGAP29, ARHGAP33, ARHGAP44, ARHGEF11, ARHGEF33, ARID3B, ARL13B, ART5, ARTN, ASL, ASPH, ASS1, ATG4B, ATL2, ATP13A3, ATP2C1, ATP5MK, ATP6V1B1, ATP7A, ATR, ATXN3, AURKA, AZIN2, BACH2, BAG6, BCLAF1, BECN1, BLCAP, BLTP1, BMPR1B, BPTF, BRAF, C14orf93, C2, C2CD5, C3orf18, C4orf50, C5orf58, C6orf52, CACNB3, CAMSAP1, CAMTA1, CARM1, CARS1, CASK, CAST, CASZ1, CC2D1B, CCDC102B, CCDC15, CCDC150, CCDC169-SOHLH2, CCDC17, CCDC33, CCDC74A, CCDC91, CCHCR1, CCM2L, CCNB1IP1, CCNG1, CCNT1, CCT6B, CD151, CD47, CD74, CDC25B, CDC45, CDHR3, CDK10, CDK12, CDPF1, CDS1, CELSR1, CENPL, CENPU, CEP15, CEP57L1, CEP63, CERS2, CETN3, CFAP210, CFAP276, CFAP57, CFAP65, CFAP70, CFAP95, CFTR, CGNL1, CHD2, CHKA, CIB2, CLCN6, CLDND1, CLEC16A, CLIP1, CLVS1, CNDP2, CNGA1, CNTN4, CNTNAP3B, COA1, COL13A1, COL2A1, COL4A5, COL6A3, COL9A2, COL9A3, COMMD4, COPZ2, CPEB2, CPEB3, CPNE1, CRHR1, CRIP3, CSF1R, CTNNA1, CTNNB1, CTNND1, CXADR, CYP26C1, DAB2, DAG1, DAGLA, DAPK1, DBI, DCUN1D4, DDX3X, DEDD2, DENND1C, DENND6A, DFFA, DGKD, DHRS4L2, DLG3, DLGAP1, DLGAP5, DMKN, DNAH14, DNAJB4, DNAJC16, DNAJC6, DNALI1, DNM1, DNM1L, DNM2, DPH5, DPY19L3, DRAM2, DRC7, DSCC1, DUOX1, EBNA1BP2, EBPL, ECSIT, EDEM2, EEF1D, EFCAB12, EFCAB6, EFHC1, EFNA1, EGF, EHMT1, EIF4G3, EIF6, ELN, ELOC, ELOVL1, ELP1, ELP2, EMC10, EML1, ENO3, EPB41L3, EPHA8, EPS8L1, ERCC2, ESPN, ESRP2, EXOSC7, EXOSC9, EZH2, FAM13A, FAM241B, FAM76B, FANCA, FANCC, FANCI, FBN3, FBRSL1, FBXO24, FDPS, FES, FEZ2, FGFR2, FGFR3, FGGY, FHIP1B, FHOD1, FLACC1, FLAD1, FLNA, FLRT2, FOSL1, FOXN2, FOXRED1, FRMD1, FRMD4B, FSTL4, FUT8, FXR1, GABPB1, GABRD, GABRP, GALNT6, GANC, GAS6, GCAT, GCNT1, GDPD1, GFPT2, GGT1, GGT5, GKAP1, GOLGA8B, GPRC5C, GPSM2, GRIK4, GRK4, GSN, GTPBP1, GUF1, HDAC5, HDAC7, HDC, HDHD2, HDLBP, HECTD4, HEPH, HERC4, HEXA, HLA-B, HLCS, HMCN1, HMGCL, HMGN3, HMSD, HNRNPA3, HNRNPDL, HOOK2, HOOK3, HPSE2, HSD3B7, HYOU1, IDH3G, IFI16, IFT122, IL17RA, IL1R1, IMMP1L, IMPDH2, ING4, INPP5F, INPP5J, INTS12, INVS, IRF3, ITFG2, ITGAV, ITGB6, ITIH5, ITPA, IZUMO1, IZUMO4, JAG2, KANK2, KANSL2, KCNE3, KCNH3, KCTD19, KCTD3, KIAA1755, KIF13A, KIF19, KIF23, KLC1, KLF8, KLHL3, KLKB1, KPTN, L3MBTL2, LAMTOR4, LARP7, LAS1L, LDAF1, LIMS2, LIPH, LITAF, LLGL2, LOXL3, LPAR2, LPIN1, LRIT3, LRRC23, LRRC37A2, LRRC3B, LRRC43, LRRC63, LRRFIP1, LSM14A, LSS, LUC7L, M1AP, MACROH2A1, MAGI1, MAGI3, MAMDC4, MAP4K2, MAP4K3, MAP4K4, MAP7, MAPK10, MAPK6, MAPKAP1, MARK3, MATR3, MBD1, MBNL1, MCM3, MED15, MEIOB, MELK, METTL1, METTL26, METTL2B, METTL3, MFN1, MFNG, MGAM, MIB1, MIB2, MICAL3, MID1, MINPP1, MISFA, MKI67, MLEC, MLH1, MMS19, MOB1B, MOSPD1, MPDZ, MRI1, MRO, MRPS15, MSI2, MSRB3, MTMR14, MTMR6, MTREX, MYL10, MYLK, MYO19, MYO1B, MYOF, N4BP2, NAA25, NAAA, NAALAD2, NADK, NANOGP8, NAP1L1, NAXD, NBN, NBPF12, NCALD, NCF2, NDC1, NDUFA11, NDUFB2, NDUFS1, NEK6, NELL1, NGLY1, NIPA2, NME1, NME4, NMNAT3, NODAL, NOP16, NPM2, NR1H3, NRCAM, NRP2, NRXN2, NSMAF, NSMCE1, NSRP1, NSUN4, NSUN6, NT5C2, NTAQ1, NTM, NUB1, NUDT2, NUP153, NUP54, OARD1, OCEL1, OCIAD1, OGFOD3, OSBPL10, OTX2, PABIR3, PACRGL, PAM, PARP12, PATL1, PC, PDCD6, PDE9A, PDPR, PDSS2, PER3, PEX5, PFDN6, PFKM, PGAP2, PGAP3, PGGHG, PHF14, PHF21B, PHF3, PHPT1, PHYHD1, PI4KB, PIEZO2, PIGC, PIGQ, PIK3C3, PIN4, PINX1, PITX2, PIWIL4, PJA2, PKP4, PLA2G12A, PLA2G5, PLAA, PLAAT5, PLAGL1, PLCG2, PLXNB3, PNMA2, PNPLA5, PNPLA7, POGZ, POLG, POLI, POMT2, PPARG, PPFIBP1, PPP1R12C, PRDM11, PRKCD, PRMT7, PRORP, PRPSAP2, PRSS16, PRSS50, PRTG, PSMB7, PSMD6, PSTPIP2, PTCH1, PTGES3L-AARSD1, PTK2, PTPN4, PTPN5, PTPRA, RAB27A, RAD17, RALGAPA1, RANBP17, RANBP3, RANBP3L, RBFOX2, RBM41, RBM6, RBPMS2, RBSN, RCC1L, RCC2, RCOR2, RELL2, RFC5, RHOC, RHOT2, RIC8B, RIPOR1, RNF14, RNF144B, RNF181, RNF212B, RNF216, RNF32, RNH1, ROBO3, RPE, RPL10, RPL17, RPLP0, RPRD1A, RPS19, RPS24, RPS6KL1, RPS9, RPTOR, RPUSD1, RRP12, RSAD1, RSPH1, RTN4, RUBCNL, RUFY2, RUMY3, RUNX2, RYR3, S100A13, S100PBP, SAMD14, SAMD3, SBSPON, SCAMP1, SCAMP5, SCNN1A, SCRIB, SDAD1, SEC24C, SEC31A, SEL1L3, SEMA4A, SERPINB6, SETD5, SFXN5, SGCB, SGCG, SH3BGRL, SH3BP2, SH3YL1, SHARPIN, SIPA1L1, SIPA1L3, SKA2, SKOR2, SLC12A5, SLC20A2, SLC22A17, SLC25A19, SLC25A29, SLC29A1, SLC35A3, SLC35D4, SLC37A3, SLC4A7, SLC50A1, SLC8A3, SLC9C1, SLFN13, SLTM, SMARCD1, SMG1, SMG7, SMUG1, SMURF2, SNCAIP, SNRPA, SNRPN, SNTG2, SNX15, SNX19, SNX30, SNX5, SP2, SPAG17, SPOCD1, SRP9, SRRM2, SS18, SSBP2, SSBP4, SSUH2, SSX2IP, ST3GAL4, ST7L, ST8SIA5, STAB1, STAM, STAMBPL1, STARD9, STAT6, STIM1, STK38L, STON1-GTF2A1L, STRBP, STXBP5L, SUCLA2, SUCO, SUGP2, SULF2, SUN1, SVIL, SYNE4, SYTL2, TAF1, TAF1D, TAFA2, TANGO2, TARBP2, TARS2, TBC1D1, TBC1D10B, TBC1D23, TBC1D4, TCEA3, TCF12, TCFL5, TCOF1, TDRD1, TDRD5, TEP1, TESMIN, TEX26, TEX264, THRAP3, THYN1, TIAL1, TIE1, TLE1, TM7SF3, TMC6, TMEM116, TMEM126B, TMEM184B, TMEM234, TMEM254, TMEM263, TMEM267, TMEM67, TMEM82, TMEM94, TMOD4, TMUB2, TNRC6A, TOGARAM2, TPGS2, TPM2, TPM3, TRABD, TRADD, TRAPPC10, TRAPPC2L, TRIT1, TRPT1, TRPV1, TSEN15, TSNAXIP1, TSPAN12, TSPOAP1, TTC17, TTC21A, TUBG2, TULP2, TUSC3, UAP1, UBE2C, UBE2E3, UBE2L3, UBP1, UBR1, UBR4, UCHL1, UMPS, UPF3A, UPRT, URB2, USP10, USP21, USP36, USP45, USPL1, VAPB, VDR, VIRMA, VIT, VMP1, VPS13B, VPS29, VPS37A, VSIG10, WARS1, WDR27, WDR41, WDR53, WDR74, WFDC2, WNK4, WRAP73, WWC1, XPNPEP3, XPO6, YDJC, YKT6, YPEL2, ZBTB35, ZC3H13, ZC3H14, ZFAND4, ZFAT, ZHX3, ZMAT1, ZNF107, ZNF133, ZNF185, ZNF207, ZNF232, ZNF266, ZNF384, ZNF43, ZNF431, ZNF438, ZNF44, ZNF483, ZNF559, ZNF559-ZNF177, ZNF565, ZNF613, ZNF615, ZNF618, ZNF667, ZNF692, ZNF773, ZNF789, ZNF839, ZNF880, ZNG1F, ZSWIM7, ZUP1
Column: pone.0233582.s001.xlsx-rMATS_identified_skipped_exons-Genes_with_increased_skipping_in_patients_Ex2_differentially_skipped_exon
Caption: and/or analysed during the current study can be found in the S1 File and **S1 Data**  (XLSX)  Click here for additional data file

Genes (715): ABCA5, ABCB8, ABCC6, ABHD16A, ABRAXAS1, ACAD8, ACAN, ACCS, ACLY, ACSL3, ACTN1, ACYP1, ADAM15, ADARB1, ADD1, ADD3, ADGRG1, ADGRL2, ADORA1, ADSL, AFDN, AFF4, AGAP4, AKAP13, AKAP3, AKAP8L, AKT2, ALDOA, ALG8, ALPK3, ANAPC10, ANK2, ANK3, ANKLE2, ANKMY1, ANKRD11, ANKRD6, ANLN, ANO1, ANO2, ANO4, APBA1, API5, APIP, AREL1, ARFGAP2, ARFIP1, ARHGAP17, ARHGEF11, ARHGEF28, ARHGEF40, ARHGEF7, ARHGEF9, ARL13B, ARMC2, ARPP19, ASCC2, ASPG, ATE1, ATG4B, ATP11A, ATP11C, ATP5MK, ATP5PO, ATP9B, AZIN2, BAALC, BAIAP2, BCAR1, BCAS3, BCL11A, BCS1L, BIN1, BLOC1S5, BLTP1, BMPR1A, BORA, BPTF, BRCA1, BRIP1, C12orf56, C14orf93, C15orf40, C16orf46, C4orf50, C9orf78, CA12, CAB39L, CACNA1D, CACNA1E, CALD1, CALU, CAMTA1, CANX, CAPN7, CASP3, CAST, CCDC150, CCDC163, CCDC183, CCDC30, CCDC33, CCDC34, CCDC63, CCDC81, CCDC91, CCM2, CCNB1IP1, CCNJL, CCNP, CCNYL1, CCP110, CD44, CD99L2, CDH26, CDK10, CDKL3, CDNF, CELF1, CENATAC, CENPK, CEP164, CFAP276, CFAP57, CHD2, CHRNA9, CHST6, CIMAP2, CIRBP, CIROP, CLCN5, CLDND1, CLEC7A, CLUL1, CMTM7, CNOT2, CNOT8, COL22A1, COL23A1, COL25A1, COL8A1, COPE, COX6B2, CPAMD8, CPNE7, CREM, CRISPLD2, CRTC1, CSNK1D, CSNK1E, CTNS, CTTN, CWF19L1, CXXC5, CYBC1, CYP20A1, CYP3A5, DBN1, DCDC1, DCTN1, DCUN1D2, DDI2, DDR1, DDX42, DERA, DGCR6L, DGKA, DGLUCY, DHX37, DHX58, DLGAP1, DLGAP4, DMAC2, DMTF1, DNAI1, DNAJB4, DNAJC1, DNAJC24, DNM2, DNMT3B, DONSON, DPP8, DPY19L2, DSE, DST, DTX2, DUSP16, ECSIT, EDRF1, EEF1D, EFL1, EGLN3, EIF2A, EIF4A2, ELAVL4, ELK3, ELMOD3, ELP2, EML4, EMSY, ENDOV, ENSA, EPB41, ERC2, EXOC7, EXOSC8, EXT2, EXTL1, FAHD1, FAM114A1, FAM135A, FAM13B, FAM219B, FANCA, FBN2, FBN3, FBRSL1, FBXO24, FCHO1, FGFR1, FGFR2, FGFR3, FHAD1, FKBP1A, FKBP7, FKTN, FLNB, FLRT3, FLYWCH2, FNBP1, FNBP4, FSIP2, FYB2, FZD3, GABRA3, GABRB3, GALNT11, GATAD2A, GATD1, GET1, GGACT, GNPDA1, GORASP1, GRHL1, GTF2E2, GTF3C3, GTPBP10, GTSE1, HACL1, HDAC11, HDAC7, HERC1, HEXIM2, HMGXB3, HNRNPD, HRK, HSD17B4, ICA1L, IDI1, IDNK, IGSF3, IL15, IL20RA, IMMP1L, INF2, INPP5B, INPP5F, INSR, INTS6L, INTS9, INVS, IQSEC2, ITPR1, ITPRIPL1, IVNS1ABP, JKAMP, JUP, KANK4, KCNG1, KCNJ15, KIAA0586, KIAA1217, KIAA2012, KIF12, KLHL28, KLK5, KLK7, KLRC4-KLRK1, KMT2D, KRAS, KTN1, LARGE1, LARP1B, LARP7, LCN10, LEF1, LHFPL1, LIMCH1, LMO7, LPIN1, LPP, LRRC17, LRRC4C, LRRCC1, LRRFIP2, LSM2, LYPD6B, LYRM2, LYRM4, LYSMD4, MACF1, MACROD2, MAIP1, MALT1, MANBA, MAP2K2, MAP2K3, MAPK6, MAPKAP1, MARK3, MAST4, MATR3, MBNL2, MBTPS1, MEAK7, MELK, MESD, METTL23, MFF, MFN2, MGAT4C, MGME1, MICOS10-NBL1, MIOS, MITD1, MLH1, MLLT10, MND1, MOV10, MPHOSPH9, MPP2, MPV17L, MPZL1, MRPL33, MRPS18C, MTCL1, MTMR2, MTRES1, MTSS1, MTX2, MTX3, MYEF2, MYH10, MYLK3, MYO15A, MYO6, MYO9A, MYOF, NAALAD2, NAALADL2, NAP1L4, NAV2, NAV3, NCAM1, NCOR1, NCOR2, NDEL1, NDRG2, NDST4, NDUFAF5, NDUFC2-KCTD14, NEDD4L, NEIL1, NEK11, NELFA, NEMP1, NEURL1B, NFASC, NHSL2, NIPA1, NONO, NPEPPS, NPIPB5, NPM1, NRDC, NSG1, NSRP1, NT5C2, NTPCR, NUCB2, NUDT13, NUF2, NUMB, NUP214, NUP58, OAT, OBSCN, ODF2L, OGFOD2, OGT, OPA1, OPN3, OPRK1, ORMDL1, OSBPL9, PABPC1L, PACRG, PAK6, PALB2, PARD3, PARN, PBX3, PC, PCGF3, PDE7A, PDHA1, PDIA4, PDSS2, PGAP2, PHAF1, PHLPP2, PHYHD1, PHYHIP, PHYKPL, PI4KB, PICALM, PIGG, PILRB, PIR, PITPNA, PKNOX2, PKP4, PLD3, PLEC, PLGRKT, PMM2, PNISR, PODNL1, POFUT3, POLB, POLR1B, POLR2G, POMC, PPA2, PPARA, PPFIBP1, PPIP5K2, PPOX, PPP2R2A, PPP4R3B, PRKAR1A, PROCR, PRODH, PROS1, PRR3, PRSS12, PSME3, PSME3IP1, PSTK, PTPN2, PTPRF, PUF60, PUS1, PXDNL, PXN, PXYLP1, R3HDM1, R3HDM2, RAB11FIP3, RABGAP1, RAC1, RAF1, RANBP3, RAP1GAP, RAPGEF3, RARG, RBFOX1, RBFOX2, RBM5, RGS6, RHBDD3, RHOT1, RIC3, RIMBP2, RIN2, RMDN2, RNF167, RO60, ROBO1, RPH3AL, RPRD1A, RPS24, RSPH3, RSRP1, RTN3, RWDD3, RXYLT1, RYR3, SACS, SAP30BP, SAR1A, SCAP, SCARB1, SCML1, SEC24D, SECISBP2L, SEMA4G, SENP7, SERHL2, SERINC5, SERPING1, SETD5, SF3B1, SFXN2, SFXN4, SGCA, SGCE, SGO1, SH2B1, SH3BP5, SH3D19, SH3YL1, SHISAL2A, SIRAL2, SIRT3, SLAIN2, SLC10A3, SLC12A5, SLC1A3, SLC22A5, SLC30A6, SLC35D4, SLC36A4, SLC38A12, SLC38A4, SLC3A2, SLC4A8, SLC9D1, SLIT1, SLK, SMG1, SMPD4, SMTN, SNAP23, SNRPN, SON, SOS1, SOX5, SP140, SP2, SPAG1, SPAG17, SPATS2L, SPDL1, SPG21, SPG7, SPIN3, SPRY4, SPTAN1, SRP9, SRPX, ST3GAL1, ST3GAL3, ST6GALNAC6, ST8SIA5, STEAP3, STK26, STK33, STK38L, STPG1, STRN4, STX3, STYK1, SUCLA2, SUGP2, SULF1, SUN1, SUPT20H, SVIL, SYNRG, SYT12, SYTL1, SYTL4, TAMM41, TASP1, TBC1D1, TBC1D2, TBC1D22A, TBCEL, TBL1XR1, TCEA1, TCF7L2, TCTN1, TCTN3, TFAP2B, THNSL2, TJP1, TLE4, TMCC1, TMCO4, TMEM116, TMEM126B, TMEM131, TMEM139, TMEM161A, TMEM175, TMEM217, TMEM218, TMEM232, TMEM41A, TMEM63B, TMPO, TMX3, TNC, TNNT3, TOM1, TOMM7, TOR1B, TPCN2, TPD52, TPD52L2, TPK1, TPM2, TRAF3, TRAK2, TRIM16, TRIT1, TRMT1, TRMT2B, TRMU, TRPC1, TRPM7, TRPT1, TRPV4, TSC2, TSLIG1, TSNAXIP1, TSPAN2, TTC3, TTLL7, TULP1, TULP3, TUT4, TVP23C, TVP23C-CDRT4, TXNL1, TYRO3, UBE2F, UBE2R2, UBE2V1, UNC80, UPF3A, UPF3B, UQCC6, UQCRC2, UROS, USF2, USO1, VEZT, VIT, VPS13A, VPS13B, VPS54, VTI1A, WASHC2C, WDFY3, WDR27, WDSUB1, XPO6, YARS1, YWHAZ, YY1AP1, ZBBX, ZC3H14, ZCWPW2, ZDHHC5, ZFAND4, ZFP30, ZFPM2, ZFR2, ZGRF1, ZKSCAN7, ZMAT4, ZMYM1, ZMYM2, ZMYND8, ZNF10, ZNF133, ZNF155, ZNF185, ZNF195, ZNF215, ZNF266, ZNF320, ZNF333, ZNF44, ZNF484, ZNF528, ZNF561, ZNF563, ZNF573, ZNF595, ZNF638, ZNF644, ZNF652, ZNF655, ZNF708, ZNF714, ZNF79, ZNF814, ZNF821, ZNF875, ZNF90, ZNG1E, ZSCAN29
Column: pone.0233582.s001.xlsx-rMATS_identified_skipped_exons-Genes_with_decreased_skipping_in_patients_Ex2_differentially_skipped_exon
Caption: and/or analysed during the current study can be found in the S1 File and **S1 Data**  (XLSX)  Click here for additional data file

Genes (305): A2ML1, ABCB9, ABCC8, ACOT1, ACTA1, ADAMTS14, ADAMTS2, ADAMTSL4, AFAP1L2, AGAP9, AHI1, AK5, AMBP, AMIGO1, AMOT, ARC, ARHGAP29, ARHGAP8, ARHGEF6, ARK2C, ARL17B, ARMC12, ATXN7L1, B3GALT1, BCHE, BCORL1, BGN, BTBD17, C1orf167, CACNA1C, CAPG, CBLN1, CCDC68, CCDC69, CCDC78, CCKBR, CD8A, CDH10, CDH11, CDH8, CDKN1C, CFAP210, CFAP263, CFTR, CHRNA4, CLIC6, CNKSR3, CNRIP1, CNTN1, CNTNAP3, CORO2A, CPNE7, CPT1C, CRYGN, CTAGE15, CXCL11, CXXC4, CYP4V2, DACT3, DAPP1, DDX3Y, DENND6B, DHDH, DLEU7, DNAH1, DOK1, DPEP3, DPPA3, DPY19L2, ECD, EFHC1, EGFL6, EIF1AY, EIF5B, ELAPOR2, ELFN1, EMILIN1, ENO4, EPHA7, EPSTI1, ETV3L, EXPH5, EYA4, FAM133A, FGF17, FGFBP3, FIBCD1, FKBP7, FOS, FOXD3, FOXG1, FREM1, FRMD1, FRMPD3, GAB2, GABRA2, GABRG3, GABRP, GAL3ST3, GAP43, GARIN1B, GAS7, GATA5, GBP2, GPR156, GPR39, GRIN2A, GSTM1, H1-2, H2AP, HAS3, HEY2, HLA-DPA1, HLA-DQB1, HMCN1, HPDL, HS3ST3B1, HSD3B7, HSPA2, HTRA4, ICOSLG, ID3, IL1RAP, IRAG1, IRAK1, IRF5, ISLR2, KANK4, KCNH5, KCNJ12, KCTD16, KDM5D, KIF25, LGI4, LIPG, LMO7, LMX1B, LNP1, LOXL3, LRRC23, LRRN4, LSR, MAB21L4, MANEA, MAPK11, MAPK12, MEF2C, METRNL, MLLT3, MUCL3, MXRA5, MYCN, MYH11, MYOM1, NAAA, NABP1, NAPRT, NDRG4, NELL2, NGFR, NID1, NLGN4Y, NLRP10, NPIPB15, NPIPB5, NPTXR, NRXN3, OCA2, OLFM1, OPRL1, OR7D2, OSBPL9, PABPC5, PAPPA2, PAXX, PCDH11Y, PCDH19, PCDHA11, PCDHA13, PCDHA6, PCDHA9, PDE10A, PDE2A, PDE3A, PEG3, PER3, PEX5L, PGR, PKP3, PLCB2, PLD5, PLEKHA2, PLEKHA7, PLOD2, PLVAP, PNPLA3, POLR2J3, POU6F2, PPM1F, PPP1R1C, PRDM6, PRKCH, PRKG2, PRPF3, PRRT4, PRSS35, PTCHD1, PYGL, RAB9B, RASA4, RASEF, RDH13, RDM1, RFLNB, RFTN2, RGPD2, RGS14, RNF112, RNF212, RNF39, RPL17, RPP40, RPS4Y1, RPS6KA3, RUMY3, RYR1, S1PR5, SAMD4A, SCN9A, SDCCAG8, SESN1, SFXN2, SGK1, SHISA6, SIRT3, SIX6, SLC1A2, SLC27A2, SLC2A8, SLC49A3, SLC7A4, SLC7A8, SLC9B2, SLCO1A2, SLIT3, SLITRK2, SMPDL3A, SOCS2, SPON1, SRR, STC1, SURF1, SYN1, SYT11, SYT16, SYT4, TACC1, TAFA5, TBL1Y, TCFL5, THEM4, TIAM2, TMCC3, TMEM135, TMEM187, TMPRSS2, TNFSF4, TNS3, TRAF4, TRAPPC4, TRIM4, TSPAN7, TTC3, TTC32, TXNL4A, TXNRD2, UFSP1, UNC5B, USP45, USP9Y, UTY, UVRAG, VANGL1, VWA1, VWDE, WDR31, WFDC2, WIPI1, WNT7A, XKR5, ZBED2, ZC3H6, ZDHHC11B, ZFY, ZIC2, ZMYND12, ZNF185, ZNF208, ZNF280A, ZNF284, ZNF471, ZNF559, ZNF667, ZNF682, ZNF730
Column: pone.0233582.s002.xlsx-Overlapping_DEGs_iPSCs_and_iNCC-Unnamed_1
Caption: The datasets used and/or analysed during the current study can be found in the **S1 File**  (XLSX)  Click here for additional data file

Genes (532): ABCC1, ABCC8, ABHD16A, ABI1, ABL2, ACAN, ACER3, ACHE, ACSF2, ACSL1, ACSL3, ACTG2, ACTN1, ACYP1, ADAM23, ADAMTS10, ADAMTS17, ADAMTS20, ADAMTSL4, ADARB1, ADGRB1, ADGRB2, ADGRG1, ADORA1, AFMID, AHR, AIF1, AKR1C2, ALPL, AMHR2, AMPD2, ANK2, ANKDD1A, ANKRD29, ANKRD37, ANKRD6, ANLN, ANO5, AP1G2, APBA1, APBB1, ARAP2, ARHGAP29, ARHGEF11, ARHGEF40, ARHGEF9, ARMC2, ARMC3, ART5, ASPG, ASPH, ATG10, ATP11A, ATP5MK, ATR, AZIN2, BECN1, BPTF, BRCC3, BRSK1, C1orf167, C22orf15, C2CD5, C3orf18, CA12, CA5B, CACNA1D, CALD1, CAPN11, CARMIL1, CAST, CC2D1B, CCDC102B, CCDC136, CCDC17, CCDC33, CCDC63, CCDC74A, CCM2L, CCNJL, CCNL2, CCNYL1, CD44, CD74, CD99L2, CDHR3, CDIN1, CDS1, CENATAC, CENPV, CEP15, CEP164, CEP97, CFAP210, CFAP57, CFTR, CGNL1, CHD8, CHKA, CHRNA10, CHST6, CLCN2, CLCN5, CLINT1, CLIP1, CLUL1, CLVS1, CNDP2, CNOT1, CNTNAP3B, COL13A1, COL23A1, COL25A1, COPE, CPAMD8, CPNE1, CPNE7, CRIP3, CSF1R, CTNNB1, CTPS1, CTTN, CXADR, CYBC1, DAG1, DAGLA, DBI, DCLRE1C, DCT, DCX, DERA, DET1, DGKD, DHX58, DLGAP1, DLGAP4, DNAAF3, DNAJC1, DNAJC6, DNALI1, DNM1, DPY19L2, DRC7, EBPL, EFCAB12, EFHC1, EFNA1, EGLN3, EIF4A2, EIF4G3, ELOVL1, EMSY, ENO3, ENTPD4, EPB41, EPB41L2, EPB41L3, EPHA8, EPS8L1, ERICH1, EXTL1, FAM227A, FANCA, FCHO1, FES, FEZ2, FGD3, FGFR1, FHAD1, FHIP1B, FKBP7, FLNB, FNBP1, FNBP1L, FRMD1, FRMD4B, FUT8, FZD3, FZD6, GABRA3, GABRD, GABRP, GALNT11, GALNT6, GAS6, GATD1, GDPD1, GFPT2, GGT5, GPRC5C, GRHL1, GRIK4, GTPBP1, HAGHL, HDAC11, HDAC5, HDC, HIVEP2, HLA-B, HLCS, HMCN1, HNF1B, HSD3B7, HYDIN, ICA1L, ICE2, IFI16, IFT122, IFT140, IGSF3, IL1R1, INF2, INPP5F, INTS6L, INVS, ITGB6, ITPR1, ITPRIPL1, JAG2, JUP, KANK4, KCTD19, KIAA0586, KIAA1217, KIAA1755, KIF19, KLF8, KLHL13, KLHL3, KPTN, KTN1, LEF1, LGALS1, LHFPL1, LIMA1, LIMCH1, LLGL2, LMO7, LOXL3, LRRC17, LRRC23, LRRC3B, LRRC4C, LRRC63, LRRCC1, LRRFIP1, LSS, LYPD6B, MACROD2, MAGI1, MAGI3, MAK, MANBA, MAP7, MAST4, MATR3, MECP2, MED15, MEIOB, MELK, MESD, MFNG, MIOS, MLEC, MLXIPL, MMS19, MPDZ, MPHOSPH9, MPP2, MPZL1, MRO, MROH8, MRPS18C, MTMR6, MYEF2, MYLK3, MYO1B, MYO6, MYOF, N4BP2, NAAA, NAALAD2, NAGK, NAPRT, NAV3, NBPF12, NCAM1, NDST4, NEK6, NEURL1B, NFU1, NME4, NPIPB5, NPM2, NPRL2, NRCAM, NRG3, NRM, NRP2, NRXN2, NSG1, NSUN6, NT5C2, NTM, NTRK3, OAT, OBSCN, ODF2L, OPRK1, OSBPL1A, OSBPL9, OTX2, PAK6, PAM, PBX3, PC, PCBP4, PDE9A, PDYN, PER3, PEX5, PFKM, PHF21B, PHYHIP, PIEZO2, PIGC, PIGG, PIGT, PIR, PIWIL4, PKNOX2, PLXNB3, PNMA2, PODNL1, POLR2J3, PPARG, PPFIBP1, PREPL, PROS1, PRR3, PRSS12, PRSS16, PSTK, PSTPIP2, PTP4A3, PTPN5, PTPRH, PXN, R3HDM1, RAB27A, RAC1, RAD51, RANBP17, RAP1GAP, RAPGEF1, RARG, RBSN, RCOR2, RHOC, RHOT1, RIC8B, RIMBP2, RIN2, RNF123, RNF13, RNF14, RNF167, RNF181, RNH1, ROBO1, ROBO3, RPH3AL, RPL17, RPRD1A, RUBCNL, RUMY3, RUNX1T1, RYR3, S100PBP, SACS, SAMD14, SAMD3, SAMD4A, SBSPON, SCARB1, SECISBP2L, SEL1L3, SERPINB6, SETD5, SFXN2, SGCG, SH3BP5, SH3RF2, SIGMAR1, SIRAL2, SIRT3, SKOR2, SLC10A3, SLC12A4, SLC1A3, SLC20A2, SLC22A17, SLC22A5, SLC38A4, SLC3A2, SLC44A2, SLC7A2, SLC9A5, SLC9B1, SLIT1, SLK, SLU7, SMARCD1, SNAP23, SNCAIP, SNX30, SOX5, SPAG1, SPAG8, SRPX, SRRM2, SSBP2, SSBP4, SSX2IP, ST3GAL1, ST3GAL3, ST3GAL4, ST6GALNAC5, STARD9, STAT6, STIM1, STK26, STK33, STRA6, STX3, STXBP4, STXBP5L, STYK1, SUCO, SUGP2, SULF2, SVIL, TACC1, TAFA2, TANGO2, TBC1D1, TBC1D10B, TBC1D2, TBC1D4, TCF7L2, TCFL5, TCTN1, TDRD1, TEX264, TFAP2B, TIE1, TINAGL1, TMCO4, TMEM116, TMEM139, TMEM184B, TMEM185A, TMEM191C, TMEM218, TMEM234, TMEM254, TMEM67, TMEM91, TNFAIP2, TNK1, TNRC6A, TOGARAM2, TP53I3, TPD52, TPD52L2, TPM1, TPM3, TRADD, TRAF3, TRAK2, TRIM2, TRPM7, TSPOAP1, TTC21A, TTC3, TUBG2, TUT4, TVP23C, TYRO3, UBE2F, UBE2R2, UBE2V1, UBR4, UNC80, UPRT, USP21, USP45, VARS2, VIT, VMP1, VPS29, VTI1A, WDR62, WDSUB1, WFDC2, WWC1, XPO6, YPEL1, YPEL2, YWHAZ, ZFAND4, ZFR2, ZHX3, ZMAT4, ZMYM2, ZNF107, ZNF124, ZNF185, ZNF333, ZNF44, ZNF559, ZNF613, ZNF618, ZNF667, ZNF707, ZNF765, ZNF79, ZNF862, ZNG1E, ZNG1F, ZSWIM7, ZUP1
Column: pone.0233582.s002.xlsx-DESeq2_vs_rMATS-Unnamed_1
Caption: The datasets used and/or analysed during the current study can be found in the **S1 File**  (XLSX)  Click here for additional data file

Paper: PMC7394406 (part 2 of 2)
